Paper: PMC12310560
Source: Rummagene, which extracts columns of genes from supplementary tables. Genes are given as human symbols even where the study used another organism, and not in the table's order.

Column: ebm-250-10593.nxml-TABLE_3-Gene
Genes (10): ATXN1, ATXN2, ATXN3, ATXN7, C9orf72, CACNA1A, FMR1, HTT, PPP2R2B, SMS
